Source: Rummagene, which extracts columns of genes from supplementary tables. Genes are given as human symbols even where the study used another organism, and not in the table's order.

Genes (5): ABCC1, DEGS1, RPL13A, SPP1, SPP2
Column: ijms-25-11889.nxml-Table_2-Gene

Paper: PMC11594108
